Paper: PMC12722206
Gene lists read by software from the paper's tables and supplementary files (Rummagene). Names were converted to human gene symbols, whatever the organism studied; row order is not kept.

Column: 41467_2025_66397_MOESM4_ESM.xlsx-Fig8-LPS
Genes (5): C3, CD86, IRF6, MRC1, S100A10
